Paper: PMC4736792
Source: Rummagene, which extracts columns of genes from supplementary tables. Genes are given as human symbols even where the study used another organism, and not in the table's order.

Column: 11_17.nxml--Unnamed_0
Caption: and inflammatory processes. The possible functions of TRP channels in skin are summarized in **Table 1**  Expression and function of TRP channels in nonneuronal cells of skinTRPV1TRPV3TRPV4TRPV6TRPA1TRPCs (TRPC1, 4, 5, 6, 7)
Genes (5): TRPV6, TRPV1, TRPV3, TRPA1, TRPV4
